Paper: PMC3111397
Gene lists read by software from the paper's tables and supplementary files (Rummagene). Names were converted to human gene symbols, whatever the organism studied; row order is not kept.

Column: 1471-2156-12-38.nxml--Gene_Name
Caption: Results for the Beagles are shown in Table **4**  Beagle association chi-square results*ARX*CACNA1ACACNA1BCACNA1DCACNA1ECACNA1FCACNA1G*CACNA1HCACNA1I#CACNA2D2CACNB1CACNB2CACNB3*CACNB4#CACNG2CACNG3CACNG4CACNG6CHRNA1*CHRNA2*CHRNA4 and KCNQ2CHRNA7CHRNA9CHRNB1*CHRNB2*CLCN2DNM1*GABRA1GABRA2GABRA6*GABRD*GABRG2*KCNA1KCND2*KCNQ2 and CHRNA4*KCNQ3KCNQ5*LGI1*ME2*NHLRC1*SCN1A*SCN1B*SCN2ASCN3BSCN8ASCN11A
Genes (24): CACNA1B, CACNA1D, CACNA1E, CACNA1F, CACNA1G, CACNA1I, CACNB1, CACNB2, CACNB3, CACNG3, CACNG4, CACNG6, CHRNA1, CHRNA7, CHRNA9, CHRNB1, DNM1, GABRA2, GABRA6, KCND2, KCNQ5, SCN11A, SCN3B, SCN8A
